Paper: PMC12085581
Source: Rummagene, which extracts columns of genes from supplementary tables. Genes are given as human symbols even where the study used another organism, and not in the table's order.

Column: 41467_2025_59735_MOESM4_ESM.xlsx-Sheet1-TF_symbol
Genes (75): ALX3, ALX4, DDIT3, DLX1, E2F1, E2F3, E2F4, E2F6, E2F7, ELF2, ERG, ESRRA, ETS1, ETS2, ETV1, ETV6, FLI1, HIC2, HSF1, HSF2, IRF2, KLF12, KLF13, KLF3, KLF6, MAF, MAZ, MEIS1, MZF1, NFIB, NFIC, NFKB1, NR1H2, NR2F2, NR2F6, PATZ1, PBX1, PITX1, RARG, REST, RXRA, SALL4, SMAD2, SMAD4, SP1, SP2, SP4, SREBF2, STAT3, STAT5B, STAT6, TCF7, TCF7L1, TCF7L2, TFDP1, THAP1, TWIST1, VEZF1, ZBTB17, ZBTB48, ZBTB6, ZFP64, ZFP82, ZIC2, ZNF148, ZNF263, ZNF281, ZNF322, ZNF331, ZNF394, ZNF528, ZNF586, ZNF740, ZNF76, ZNF770

Column: 41467_2025_59735_MOESM14_ESM.xlsx-Supplementary_Figure_3c-Title_Relative_gene_expression_normalized_with_H9_between_H9_and_late_hCNCC
Genes (7): NANOG, NR2F1, PAX3, POU5F1, SOX10, SOX9, TWIST1

Column: 41467_2025_59735_MOESM14_ESM.xlsx-Supplementary_Figure_4a-Title_Relative_gene_expression_normalized_with_0nM_RA_treated_with_different_RA_concentration
Genes (9): DLX6, HOXA2, HOXA3, HOXB3, HOXD3, HOXD4, MEIS1, PBX1, TWIST1
